Gene lists read by software from the paper's tables and supplementary files (Rummagene). Names were converted to human gene symbols, whatever the organism studied; row order is not kept.

Genes (27): ADIPOR1, ADIPOR2, AFP, APOC3, BHLHE40, CAT, CDKN1B, CEBPA, CEBPB, CREBBP, EGR1, ELP1, FABP1, FOXO1, HES1, HK2, HNF4A, IRF1, LDLR, MAP4K4, MYC, PPARG, PPARGC1A, SOD2, TBP, TGFB1, TNFRSF1A
Column: BMRI2015-821761.nxml--Symbol
Caption: cells were treated by either high or low glucose serum-free media during 5 hours (**Table 4**)  Regulation of gene transcription by glucose in HepG2 cells measured by RT-qPCR. Levels of gene expression in high (4.5 g/L) versus low (1 g/L) glucose concentrationsUpregulatedAPOC3IRF1IKBKAPDown-regulatedFOXO1AEGR1CREBBPMYCADIPOR2BHLHB2CDKN1BSOD2MAP4K4CEBPBFOXA2/HNF3bTGFB1TNFRSF1AHES1HNF4ANot regulatedADIPOR1AFPCATCEBPAFABP1FOXM1/HNF3HK2LDLRPPARGPPARGC1ATBP

Paper: PMC4561296
